Paper: PMC7737892
Source: Rummagene, which extracts columns of genes from supplementary tables. Genes are given as human symbols even where the study used another organism, and not in the table's order.

Column: pone.0236771.s011.xlsx-S8_Table-MPFC
Caption: hypothalamus, and hippocampus were estimated as repressors, respectively (Fig 4A, 4C, 4E and 4G; **S8 Table**)  Lists of the transcription factors and their T-scores from the wPGSA for each part of brain.The activities of the transcription factors (TFs) in the medial prefrontal cortex, striatum, hypothalamus, and hippocampus were calculated using the wPGSA analysis. The T-scores of the transcription factors are shown.(XLSX)  Click here for additional data file
Genes (127): MSL1, E2F1, EZH1, TAF1, STAT4, MEN1, HCFC1, SMC5, MYC, NELFB, SMAD4, BMI1, MBD4, PBX1, ASXL1, RARA, DMC1, MBD1, NCOA2, TOP2B, FEZF2, KMT2C, GABPA, BACH2, VDR, NCOR1, EZH2, HSF1, RELB, FOXO1, NELFA, MYCN, FOSB, SIN3B, CTR9, CREM, TOP2A, RCOR3, STAT2, SOX17, KDM5A, ING1, INO80, DMAP1, MBD2, IRF1, KMT2A, BRD4, ESR1, FLI1, BRDT, ISL1, CREB1, IRF3, FOS, RBBP5, DPY30, EHMT2, TGIF1, GLI3, MSL2, TBX3, CTCF, KDM4C, ETS1, SUZ12, STAT3, GRHL3, GATA2, ATF4, JUNB, KAT2A, EOMES, ELF1, TF, RYBP, KMT2E, CXXC1, PER2, NELFE, SOX4, ASCL1, ETV6, ERG, FOXP3, FIZ1, ZMIZ1, ZIC2, PER1, STAT1, TET1, PITX1, NRF1, STAG2, SOX2, HDAC6, TCF7, CHD1, NPAS4, HIF1A, ASH2L, KMT2B, RARB, KLF2, SPI1, KLF4, STAT6, CBX8, RAD21, IKZF1, EP300, KDM2B, CHD4, FOXK1, IRF8, MAF, KDM1A, SMC1A, HELLS, SMC3, NCOA1, PARP1, MBD3, E2F3, TAL1, MECP2, TBP

Column: pone.0236771.s011.xlsx-S8_Table-Striatum
Genes (191): E2F3, MYC, FOSB, TCF7, TAF1, CXXC1, TLE2, HIF1A, PRDM1, ATF2, TLE4, STAT2, OTX2, KLF3, ATF3, STAT6, IRF1, NELFE, SIN3A, FOXP3, GRIP1, EOMES, KDM6A, CHD1, KMT2D, BMI1, MAFK, ZMIZ1, TEAD4, IRF8, CBX8, RUNX1, GABPA, NCOA1, MSL2, CHD2, OVOL2, RFX1, ZFX, NRF1, ISL1, CCND1, KLF5, MAZ, TOP2B, MAF, TLE3, ATRX, EHMT2, KMT2A, NR6A1, JUND, IRF3, KDM4C, NFYB, SIN3B, KMT2B, SPI1, PAX6, FOXK1, ETS2, TBP, SMAD1, BRDT, RARG, STAT1, RXRA, SMC5, FOSL2, FOXO1, VDR, ETV6, KDM5A, NFIB, BAP1, RUNX2, KDM4A, E2F2, E2F4, HSF1, KAT5, FOS, FOXO3, CEBPA, ETS1, KDM4B, LHX2, RBBP5, MYCN, SMAD3, BRCA1, NBN, STAT3, SOX3, MED1, MBD2, INSM1, HCFC1, ELL3, CDK9, CREM, RING1, CEBPB, ATF7, MECP2, STAT4, CREB1, AFF4, KDM1A, TDG, NIPBL, KDM2B, ERG, EP400, CEBPD, ATF4, BRD4, USF1, RCOR1, FLI1, TAF9B, RORA, NCOA2, MSL1, E2F1, EP300, FIZ1, RARB, MXI1, EGR2, WDR5, ASH2L, LDB1, NR1D2, TFAP4, NCOR1, IKZF1, GLI3, KDM2A, ELL, SOX4, JUNB, PBX1, MED12, BCL6, KLF4, CDK8, TEAD1, NELFB, SRF, CBX3, TGIF1, MAX, DMAP1, KAT8, ING1, GRHL3, DPY30, SOX2, MEIS1, KDM5C, NFYC, PARP1, ELF1, HELLS, DMC1, KDM6B, PPARG, MEF2D, NCOR2, KAT2A, FOXL2, TLE1, ASXL1, KMT2E, TF, MCRS1, INO80, FEZF2, SOX17, BACH2, TBX3, USF2, TAF3, RARA, MTOR, KMT2C, MEN1, JUN, PITX1, NFYA

Column: pone.0236771.s011.xlsx-S8_Table-Hypothalamus
Genes (116): KDM2A, TOP2A, MBD3, ERG, WDR5, ELL3, AFF4, CDK9, ING1, SMC3, NFIB, KAT2A, RYBP, MCRS1, NIPBL, RAD21, GRHL3, SOX3, TOP2B, KMT2D, E2F3, ASH2L, ELL, STAT3, RBBP5, KDM1A, KAT8, HSF1, NBN, SMAD3, SIN3A, TBP, FEZF2, KDM6A, NELFE, TBX3, KMT2B, SMC1A, EED, MSL1, JUNB, CCND1, REST, CBX8, CHD4, MAF, ATF3, CBX7, SUZ12, TF, OTX2, NFYA, NRF1, PITX1, HELLS, CDK8, BAP1, DMAP1, KDM4B, RUNX1, PARP1, MYC, INO80, KDM4C, TFAP4, EZH1, TAF3, KMT2C, PAX6, HCFC1, ZIC2, ZFX, SPI1, ATRX, ETS1, TCF7, CXXC1, EP400, MSL2, KDM2B, PHF19, RARA, MTF2, CTCF, BCL6, KDM6B, KLF5, CHD2, SOX4, FOXO1, RFX1, CTR9, HIF1A, EP300, GLI3, FOS, SOX17, TET1, IKZF1, ASXL1, NELFB, FOSB, SOX2, NCOA2, CBX3, ELF1, MED12, ZMIZ1, MAZ, INSM1, GLI1, ELL2, RARB, E2F4, KLF4, EZH2

Column: pone.0236771.s011.xlsx-S8_Table-Hippocampus
Genes (169): MAZ, STAG2, NR5A2, CHD4, KDM2A, MED12, SRSF2, SIN3A, ARX, HDAC3, FEZF2, ZIC2, PHF19, ELL3, NCOR1, NFYA, PRDM5, KDM6B, TBP, KAT2A, SUZ12, CXXC1, OLIG2, MED1, MEIS1, OTX2, ASCL1, MSL1, NFIB, KDM4B, RAD21, IRF3, SPI1, CEBPA, MECP2, MBD1, TAF3, RORA, PPARG, NELFE, MCRS1, CDK9, TET1, CRY1, PHC1, ATF4, RARB, RBPJL, ING1, BAP1, SRF, RUNX2, KLF2, NFYC, KLF5, SOX17, EED, IKZF1, RXRA, SIN3B, RCOR3, ETS1, GLI3, HDAC2, SOX3, SMAD3, RFX1, BRDT, MBD3, KMT2B, CBX3, RBBP5, LDB1, MXI1, FOS, TFAP4, GRHL3, KDM2B, NR6A1, KMT2C, SOX4, MAF, TOP2A, STAG1, ASXL1, CCND1, ATRX, GLI1, CBX7, BRCA1, TF, MTF2, MSL2, RUNX1, KAT8, INO80, FOSL2, MBD4, KLF4, AHR, KDM5B, EP300, KDM4C, TCF7, CTCF, MAX, TAF9B, RARA, NELFB, ERG, SMC1A, EZH1, STAT2, NIPBL, DMAP1, MTOR, CTR9, TAL1, ZFX, ESR1, HELLS, CRY2, TBX3, EGR2, GATA2, SOX2, PER2, FOXO1, NFYB, NR1D2, PER1, WDR5, RING1, CHD2, SMC3, RCOR1, MBD2, E2F4, HIF1A, EP400, ELL, INSM1, HCFC1, MEF2D, STAT3, REST, HDAC6, RYBP, KDM1A, PITX1, AFF4, JUND, NR1D1, NBN, CDK8, PAX6, FLI1, SMAD4, E2F3, BCL6, EZH2, FOSB, ELL2, ZMIZ1, NCOA2, TDG, PPARA, KMT2D, MYC
